Paper: PMC3892374
Gene lists read by software from the paper's tables and supplementary files (Rummagene). Names were converted to human gene symbols, whatever the organism studied; row order is not kept.

Column: v1.xml-Table_3-Symbol
Genes (34): ADAMTS18 ADCY8 AIM2 ATP10A BCAN CCDC181 CCL4 CD1D CEACAM3 CLDN18 CXCL5 EGFL7 EOMES FCER1A GPR55 HOXD10 HOXD12 HOXD9 MAGEA3 MAGEA6 PDGFD PDILT REG3A RXFP3 RYR2 SLC6A2 SORCS3 SPARCL1 TBX5 TRH TRIM40 ZNF132 ZNF154 ZNF671
